Paper: PMC9478252
Gene lists read by software from the paper's tables and supplementary files (Rummagene). Names were converted to human gene symbols, whatever the organism studied; row order is not kept.

Column: medi-101-e30270.nxml--Gene_marker
Caption: of immune cell infiltration in each sample using the CIBERSORT algorithm; a total of **4**  Correlation analysis between SLC22A8 and markers of immune cells in TIMER and GEPIAPCD19CD20 (KRT20)CD38CD8ACD8BBCL6ICOSCXCR5T-bet (TBX21)STAT4IL12RB2WSX1(IL27RA)STAT1IFN-γ (IFNG)TNF-α (TNF)GATA3CCR3STAT6STAT5ATGFBR2IRF4PU.1 (SPI1)STAT3IL-21RIL-23RIL-17ACCR10AHRFOXP3CD25 (IL2RA)CCR8PD-1 (PDCD1)CTLA4LAG3TIM-3 (HAVCR2)CD68CD11b (ITGAM)INOS (NOS2)IRF5COX2 (PTGS2)CD163ARG1MRC1MS4A4ACCL2CD80CD86CCR5CD14CD16 (FCGR3B)CD115 (CSF1R)CD66b (CEACAM8)CD15 (FUT4)XCL1CD7KIR3DL1CD1C (BDCA-1)CD141 (THBD)CD11c (ITGAX)
Genes (38): AHR, ARG1, BCL6, CCL2, CCR10, CCR3, CCR5, CCR8, CD14, CD163, CD19, CD38, CD68, CD7, CD80, CD86, CD8A, CD8B, CTLA4, CXCR5, FOXP3, GATA3, ICOS, IL12RB2, IL17A, IRF4, IRF5, KIR3DL1, LAG3, MRC1, MS4A4A, STAT1, STAT3, STAT4, STAT5A, STAT6, TGFBR2, XCL1
